Source: Rummagene, which extracts columns of genes from supplementary tables. Genes are given as human symbols even where the study used another organism, and not in the table's order.

Genes (6): COL18A1, FLT4, ACTB, TNF, IL6, NRP2
Column: PDIA-38-45567.nxml--Gene_symbol_ID

Paper: PMC8610042
